Gene lists read by software from the paper's tables and supplementary files (Rummagene). Names were converted to human gene symbols, whatever the organism studied; row order is not kept.

Genes (9): NOTCH1, GATA4, JAG1, NKX2-5, LDLR, TBX5, TBX20, NOTCH2, TBX1
Column: v1.xml-Table_1-Gene_locus

Paper: PMC3955884
